Source: Rummagene, which extracts columns of genes from supplementary tables. Genes are given as human symbols even where the study used another organism, and not in the table's order.

Genes (11): CCR2 CCR5 CD14 CD19 CXCR3 CXCR4 IFNG ITGAM NCAM1 PTPRC TLR4
Column: 12974_2018_1135_MOESM1_ESM.docx-2-antibody
Caption: CXC-chemokine receptor 4 (CXCR4), interferon-gamma (INF-γ), CC-chemokine receptor 2 (CCR2), and cluster of differentiation **1**  ALS patient information and supplemental material and methods. (DOCX 97 kb)

Paper: PMC5874995
